Source: Rummagene, which extracts columns of genes from supplementary tables. Genes are given as human symbols even where the study used another organism, and not in the table's order.

Genes (6): DMP1 FGF23 GALNT3 GNAS KL PHEX
Column: v1.xml-Table_1-Gene

Paper: PMC3050486
